Paper: PMC7060476
Gene lists read by software from the paper's tables and supplementary files (Rummagene). Names were converted to human gene symbols, whatever the organism studied; row order is not kept.

Column: CAS-111-857-s002.docx-0-Gene
Caption: and the primers for quantitative RT‐PCR, ChIP, and plasmid construction are provided in Table **S2**  Click here for additional data file
Genes (11): TBC1D10A CD53 RAB9B CD28 RAB25 CD37 PDLIM7 SNAP25 SYTL4 RAB7B SDC2
